Gene lists read by software from the paper's tables and supplementary files (Rummagene). Names were converted to human gene symbols, whatever the organism studied; row order is not kept.

Genes (132): RBPMS2, SNX16, LIAT1, FIGNL1, EAF2, ADAMTSL4, COBLL1, FCRL2, SLC24A3, ZNF138, CCR6, H2AC8, CHI3L2, ADAM23, RAD54B, SPAG16, MYL9, DDX60, ITGA9, ZMAT4, ZNF614, YES1, CXCR5, PTPRK, FAM169A, PHACTR1, KIAA1586, MACROD2, NEFL, TSPAN13, TREML4, GABPA, GAS2, B4GALT6, CFAP418, B3GLCT, LIX1, TAF1A, RAB3A, HACE1, LRRC40, ZNF117, SPRY1, MISO1, EPHX1, PHTF2, KCNQ5, IFI44, ENAM, CXCL8, CMPK2, FCRL1, CNKSR2, KBTBD8, CD24, RTKN2, UCK2, EBF1, DTX1, CASP8AP2, PLAG1, PMAIP1, SLC22A16, ZNF85, STAP1, TMEM79, FCRLA, ZNF404, OSBPL1A, PEX6, CD40, B3GALT2, BLNK, CHML, SCN3A, CPA3, PLEKHG1, TMC4, PHF7, CD79A, MDGA1, UGT8, RAB36, PAWR, DPEP3, PLXND1, CAMSAP2, PMEPA1, MZT1, TCL1A, ZCCHC18, KLHDC1, NFYB, KANK1, TOGARAM1, FAM221A, PKIG, EFCAB7, MBTPS2, TAMALIN, MAD2L1, CLCN4, PTGDS, VSIG4, KLHL14, CFAP45, CD79B, BIRC3, RFX2, CFL2, ARHGAP5, ALG14, ANKDD1A, BTLA, SCOC, LRRC1, HDC, RPH3AL, KISS1R, IL3RA, BANK1, GATA2, NUDCD1, CD200, E2F5, KCNH8, SCML1, ZNF239, FAAH2, RTP4, CR2, PKIA
Column: ijbsv09p0350s2.xlsx-Dox-induced_LowEF_201_list_txt-Unnamed_10
Caption: vs. D, suggesting these transcripts report some general cause or effect of low EFs (**Additional file 2**)  Supplementary Table 1 lists all 260 transcripts differentially expressed between Group A and Group B, with a sub-listing of the 59 transcripts differentially expressed in both chemo-dependent (A vs. B) and chemo-independent low EF (C vs. D). Supplementary Table 2 lists all 1531 transcripts differentially expressed between Group C and Group D. All original Affymetrix .cel files, as well as the summarized RMA raw data, and per gene normalized data have been deposited at NCBI Gene Expression Omnibus (GEO) under the Accession # GSE40447  Click here for additional data file

Genes (831): PAPSS2, ZNF763, ATP5MK, MBOAT2, TMA7, TPM1, GZMA, HINT1, ITGB5, MANEA, DPF3, DDX39A, FBL, ZNF117, FAU, LDB1, BLOC1S1, NMNAT3, ZNF85, RGP1, DRC2, NPRL2, CDK10, GRB10, ERGIC3, UQCC4, DCAF11, FBF1, NLRP7, PVALB, HIRIP3, UCK2, SPX, MRPL36, PTPRN2, NHP2, LGALS1, TMEM205, TMCC2, NAA38, ZNF687, MRPL38, ATP23, SCD, SNRPG, PRMT1, SHOC1, CCNJL, PHB1, SOCS3, TPRKB, NOTCH1, CCDC167, UQCR11, LPIN2, RNF113A, GPX4, CLEC16A, DNMBP, OSBPL1A, PUS1, ETAA1, ACTR6, JUNB, MIEF2, FIS1, MMAB, WWC1, MRPS33, ATP5MC1, CTIF, RNASEH2A, AIP, ZFAND3, PRPH2, ZBTB11, LAMP5, NUDT22, LHFPL2, KIAA0319, ECH1, MCTP1, ZFYVE19, ZNF251, CYC1, SNRNP25, POTEM, SELP, PPIL3, RAB36, COA8, COMMD6, ABCG2, ITCH, VILL, FLVCR2, ULK3, NDUFB1, PTGR1, TMEM117, ANXA2R, HDDC3, DST, ADCY3, SNRPD2, EXOSC5, E2F1, ZNF823, MICAL2, OGFOD2, CD3E, NSUN7, UQCRH, ZNF404, DMAC1, MRPL52, MPL, RHOBTB1, LMF1, MMEL1, RAP1GAP, NAT9, RWDD1, GRAP, ATP5MF, H2AC8, RABGGTA, EPB41L3, CDC42EP4, SLC7A5, PTPRS, LCN10, CETN3, CHCHD6, NPHP3, MRPS18A, MCEE, RNF10, ATP6V1G1, RBBP5, ARID3A, SEC14L1, FEM1A, ZNF324, ZDHHC12, STXBP1, ZBTB26, ATOSB, EVI2A, CORO1B, FZR1, DHCR24, PYCR2, ICOS, H2BC17, SLC1A4, RUNDC3A, PSMC3, CKS1B, ZBTB20, SPNS3, POLM, SPECC1, LRRCC1, FURIN, TNFRSF21, TMEM200B, ABHD13, VSIG4, COX6C, SSNA1, SPRED2, IGF2BP2, PCP2, SF3B5, CTSF, MICOS13, URM1, DUSP5, MORN2, FSCN1, EEF1E1, CENPQ, GNAZ, NDUFV1, ZNF581, RGL1, DHX58, CNIH1, MMP1, ITSN1, TIMM50, LCK, ARL6IP4, LAMTOR4, ZNF256, CERK, LYRM4, ABHD14A, CAPG, COMMD4, BEX2, CEACAM21, SEPTIN1, ZFAND2A, GPR146, REXO4, TMEM256, AMFR, BCAT2, C1orf56, NME9, MRPL12, RUVBL2, NDUFA5, YEATS4, EAF2, CENPK, YJU2B, WNK1, DPY30, H6PD, MRPS12, BAZ2A, MEI1, PBX1, SMPD2, ZER1, SELENOH, TIMM13, HIP1, R3HCC1, MED10, GZMK, PTPRCAP, ZNF32, IL1R1, ITGB3, ZNF684, EMP1, ELMO3, UBXN11, WBP1, TMEM141, TMEM121B, FN3KRP, PNPLA4, TRANK1, MRPL23, CCNC, TMEM147, CHCHD5, COX7B, COLGALT2, REPS2, IGFLR1, MICU3, NOSIP, MACF1, ZNF441, APCDD1, HTRA4, ZNF12, MYL6B, MFAP3L, NMRAL1, WDR26, LONP1, LDLRAP1, POLR2L, MPZ, LTBP1, MYG1, PDZD8, GALNT14, GGT7, SLC1A3, PANX2, TRMT1, NANOG, C1orf54, RPL35, BDH2, ZNHIT3, AMIGO2, MTURN, ETHE1, LIME1, MAP4K3, GTPBP1, TMEM134, PSMC5, TRIM7, LPAR4, LIMK1, MRAS, SLC19A1, ZNF513, EMC9, NDN, RSL24D1, TRAPPC2L, HMOX1, TNFSF4, GNPTG, SRM, HACL2, TRPT1, ATP5ME, UNC119, EDF1, ENKUR, CYB561D2, VPS25, CTDSPL, CD7, THAP3, MYDGF, RASSF7, RMND5A, GRB14, CARM1, PEX39, RAPGEFL1, TLE2, METTL26, LMTK1, TBCB, GATA2, LAMTOR2, HEG1, CINP, LSM3, COG1, ZNF469, RIN1, NOB1, ATP9A, TTC7B, TIMM8B, SDC4, NME3, TLE3, MIF, LRRC8A, SEC14L5, FAM131A, PLAAT4, COXFA4L3, PYCARD, ALOX12, CBR1, ZNF571, GCHFR, VDR, SGF29, LCOR, ZNF514, FXYD7, NEDD4L, MRPS21, COL13A1, BMF, COX7C, SCOC, SACS, ZMAT5, TRIB1, RPL31, GEMIN6, DNM3, SH2D1A, CAV2, RPL34, NATD1, ALG10B, LDAF1, OSBPL5, NDUFB2, MBNL3, TMEM126A, FXYD2, ZNF782, LMTK2, IMPDH2, RPS5, UQCRQ, FLAD1, TAMALIN, USB1, DERL3, PLCXD2, CYP4F22, SELENOM, PTPRJ, NDUFAB1, BMP6, THBD, IFTAP, GPS1, NDST1, OTULIN, MVB12A, TSPAN2, ZNF133, CREB3, PAFAH1B3, NFYB, LSM7, SPINK2, SLC25A18, VWCE, ITM2C, RLN2, URGCP, MRPL11, NDUFS6, SLC6A16, RBIS, KDM6B, HECTD3, MRPL1, ANO9, PEAR1, NUP35, CORO1C, MRPL13, DNAJC19, ERMN, ABCG1, HAUS1, PCLAF, PIH1D1, TMEM160, SYNM, FAM3A, SSH2, CXCR3, DPP7, SPAG7, GIMAP1, UBE3B, C19orf53, PRKAR2B, BAMBI, MAP2K7, LRRC23, ISOC2, MMD, MAL, GLOD5, LENG1, AGL, GPA33, ARL13B, SCML1, MRPL24, UQCR10, CCHCR1, ABLIM3, ABHD2, SNIP1, AK5, POLR2I, CRYM, P2RY11, C1orf198, DRG2, RNASEH2C, CCDC22, ZNF268, CIAO2A, ZNF107, TMEM263, JAZF1, CCNQ, EIF5A, SEC11C, TSPAN5, KIF13A, H1-3, SLC48A1, YIF1B, PUSL1, PROS1, MRPL27, CMIP, ZNF354B, OR2W3, VAMP8, TBXA2R, HBS1L, CXXC1, FZD5, ZNF682, PGBD4, TMEM42, NSMCE1, ZNF697, WDFY3, COMMD8, MRPS26, CNPY2, CD27, ELAPOR1, VAMP5, SELENOW, CTNNAL1, SRGAP2, ISG20, ARL2, CMC1, ELOVL7, GID8, VSIG1, FIBP, FRMD3, PIN1, SLIRP, DAB2, TMCO4, PTGFRN, H1-0, HOOK1, NAT1, THEMIS, ADAMTS17, C18orf32, DOK2, ZNF567, FARSA, ANKDD1A, PRMT7, IFI35, ZNF430, TIGD1, POLR2K, RPS27L, SMG7, SEMA6A, YBX3, TRPM2, GFI1B, HDHD3, PPP3R1, DUS1L, SBK1, GPR174, APBB1, COA4, ELMOD3, SCGB3A1, EPHB1, COXFA4, DLG4, PDE4A, SLC27A5, EPHA1, BEX5, PPM1H, SH3YL1, NDUFS8, NDUFA7, APRT, TATDN1, EIF4EBP1, FAM50A, EPB41L2, MEIS1, DRICH1, DNASE1L3, TUFM, MRPS28, CD69, MFN2, TNFRSF14, PDZD4, ZNF283, TCFL5, GPX7, MON1A, SVIP, DNAJC17, PDGFA, BCS1L, ECRG4, NRGN, ZNF92, GHDC, CFAP36, ELMO1, PTRHD1, SLC9D1, CDC37, ZNF91, REST, CHAC2, MDP1, RAB3A, THBS1, PCBD1, MTMR3, FASTKD4, UBASH3A, BDH1, PTOV1, SPECC1L, USP11, PCYT2, PLD1, ZNF703, CHML, VAC14, VSTM1, PTGS1, TMEM126B, MRPL54, YAE1, NDUFAF2, MED11, EGF, MBD3, SIGMAR1, NPRL3, TSPOAP1, BCL9, ZNF511, NUDT1, CLPP, CDC42BPA, MRPL22, LIG4, CACNA1E, SRXN1, PXMP2, TAL1, NDUFB10, RPL26L1, MITF, ITGB3BP, CCDC28B, FADS3, STARD5, PFDN5, DYNLT2B, NFIA, MRPL28, PCYT1B, RALBP1, KDM7A, TOGARAM1, MRPS11, CXCL16, SS18L2, YIPF2, FCAR, TREML4, PHKG2, TMEM143, CKS2, NCOA2, KLRB1, INSR, UBE2H, GSKIP, EGR1, MRPL14, SMIM29, XPO7, TRPM6, ZNF138, CIAO2B, ZG16B, ZNF239, PHF13, S1PR4, CUEDC2, TAFA1, SGSM1, FAM174C, ABCB8, CUX2, FBN2, ICAM2, ZBTB16, NOP16, ALKBH7, FOSB, ENTPD6, ZNF593, MGMT, SCO2, SPARC, RASGRP4, TLE5, IFNG, ZFP37, ERMAP, TMEM204, TEX264, CTTN, DNAJB4, CD6, ZNF280D, CSRNP1, PPIB, ALG14, ZNF502, COMMD3, TRIO, GON7, SETBP1, MRPS24, H2AC11, RNF181, NDUFB6, CA5B, NAXE, C3, FAM86B1, PHLPP1, TWF1, HOPX, TOM1L1, SETD1A, FBXL15, PFDN4, ARHGAP6, GMPR, NAV1, TFPI, FLT3LG, PADI2, ZNF383, FOSL2, CD52, ZNF443, TTYH3, WASF3, CCDC57, NLE1, MRPS34, COX14, ZDHHC11, GNPDA2, NDUFA13, CDK4, SPATA2, EIF3G, ATP5F1D, GPATCH4, NFKBID, TUFT1, DNAJC4, MGRN1, THAP4, MYLK, GATD1, RRAGD, TM4SF1, DOCK4, OXLD1, COPS2, EPOR, TRMT2A, FDX2, RMND5B, HAUS3, ATRIP, GUCY1A1, ETV5, CNRIP1, PQBP1, CCDC15, KBTBD3, TET3, ACTR1B, ARL5A, MYOF, CD177, CLEC2B, PCSK1N, MRPL34, STON2, PHPT1, ZNF721, FAM20C, SSH1, SIPA1L2, CA2, GFER, ZC3H15, TP53INP2, MIEN1, H2BC21, ATP5MJ, KIF1B, MPG, TDRP, SERPINF1, ZNF257, PIN4, MARF1, ZNF607, DYNC2LI1, ULK1, LRFN1, PTPN7, ZNF547, MTLN, MBD5, ATP1B1, ZNF10, CD163, RANBP6, IL1B, TRMU, HDC, ALKBH2, LDOC1, LAX1, ELOB, FAM169A, SESN1, HCST, TSPAN9, DPM3, ETFB, AFAP1L2, TSHZ3, FBXL20
Column: ijbsv09p0350s2.xlsx-Sheet1-Unnamed_10

Paper: PMC3638290
